Paper: PMC4030908
Source: Rummagene, which extracts columns of genes from supplementary tables. Genes are given as human symbols even where the study used another organism, and not in the table's order.

Column: jfb-04-00089.nxml--Embolic_designation
Caption: Eight embolic particle compositions according to **Table 1**  Compositions of embolic particulates (values expressed as mol. fraction. Note CaO, Na2O, MgO and SrO are present in each composition at equimolar concentrations of 0.035 mol. fraction)ZnOORP1ORP2ORP3ORP5ORP6ORP7ORP9ORP11
Genes (7): OSBPL11, OSBPL2, OSBPL3, OSBPL5, OSBPL6, OSBPL7, OSBPL9
